Paper: PMC12181523
Source: Rummagene, which extracts columns of genes from supplementary tables. Genes are given as human symbols even where the study used another organism, and not in the table's order.

Column: 11357_2025_1565_MOESM1_ESM.pdf-0-Assay
Genes (22): ADAMTS13, ADM, ANGPT1, BMP6, BOC, CD40LG, F2R, F3, IDUA, IL1RN, IL4R, IL6, MEPE, PGF, PRSS27, SLAMF7, SRC, STK4, TEK, TNFRSF10A, TNFRSF10B, TNFRSF11A

Column: 11357_2025_1565_MOESM1_ESM.pdf-1-Assay
Genes (42): AGER, AMBP, CBLIF, CCL17, CCL3, CD84, CEACAM8, CTRC, CXCL1, DECR1, FCGR2B, FGF21, FGF23, FST, GH1, GLO1, HAVCR1, HMOX1, IL16, IL17D, IL18, IL36R, KITLG, LGALS9, MERTK, MMP7, OLR1, PAPPA, PDGFB, PIGR, PRELP, PTX3, REN, SELPLG, SERPINA12, SOD2, SORT1, SPON2, THBD, THBS2, VSIG2, XCL1

Column: 11357_2025_1565_MOESM1_ESM.pdf-2-Assay
Genes (42): ACE2, AGRP, CA5A, CCL2, CCL7, CD244, CD4, CDCP1, CTSL, CXCL8, DCN, DKK1, FABP2, FABP6, GDF2, GDNF, HAO1, HBEGF, HSPB1, IKBKG, IL17A, IL17C, IL6, IL7, ITGB1BP2, LEP, LPL, MARCO, MMP12, NPPB, OSCAR, PARP1, PDCD1LG2, PLAU, PRSS8, TGFB1, TGM2, THPO, TNFRSF11B, TNFRSF13B, VEGFA, VEGFD

Column: 11357_2025_1565_MOESM1_ESM.pdf-3-Assay
Genes (42): ARTN, AXIN1, CCL11, CCL13, CCL19, CCL4, CD274, CD6, CST5, CXCL1, CXCL11, CXCL5, CXCL9, FGF21, FGF23, FGF5, HGF, IL10RA, IL10RB, IL12B, IL13, IL15RA, IL18, IL18R1, IL1A, IL2, IL20RA, IL22RA1, IL24, IL2RB, KITLG, LIFR, MMP1, MMP10, NGF, OSM, SLAMF1, TGFA, TNFSF10, TNFSF11, TNFSF14, TSLP

Column: 11357_2025_1565_MOESM1_ESM.pdf-4-Assay
Genes (42): ADA, ALCAM, CASP8, CCL20, CCL23, CCL25, CCL28, CCL3, CCL8, CD40, CD5, CSF1, CX3CL1, CXCL10, CXCL6, EIF4EBP1, EPHB4, FGF19, FLT3LG, IL10, IL17RA, IL20, IL2RA, IL33, IL4, IL5, ITGB2, LDLR, LIF, LTA, MMP9, NRTN, NTF3, S100A12, SIRT2, STAMBP, SULT1A1, TNFRSF11B, TNFRSF14, TNFRSF1B, TNFRSF9, TNFSF12

Column: 11357_2025_1565_MOESM1_ESM.pdf-5-Assay
Genes (42): ACP5, ANPEP, AXL, AZU1, BLMH, CCL2, CCL24, CD163, CDH5, CHIT1, CNTN1, CSTB, CXCL16, DLK1, EPCAM, FABP4, FAS, GDF15, GRN, HSPG2, IGFBP1, IL1R1, IL6R, LGALS3, LTBR, MB, MMP2, MPO, NOTCH3, PI3, RETN, SELE, SELP, SERPINE1, SFTPD, SPON1, TFF3, TFPI, TFRC, TIMP4, TNFRSF10C, TREML2

Column: 11357_2025_1565_MOESM1_ESM.pdf-6-Assay
Genes (42): AHCY, CASP3, CCL15, CCL16, CD93, CHI3L1, CLMP, COL1A1, CPA1, CPB1, CTSD, CTSZ, EGFR, F11R, ICAM2, IGFBP2, IGFBP7, IL18BP, IL1R2, IL33R, KLK6, LGALS4, LRIG1, MMP3, NPTXR, PCSK9, PDGFA, PECAM1, PGLYRP1, PLAT, PLAU, PLAUR, PON3, PRTN3, RARRES2, SCGB3A2, SIRPA, SPP1, THOP1, TNFRSF1A, TNFSF13B, VWF

Column: 11357_2025_1565_MOESM1_ESM.pdf-7-Assay
Genes (42): ACP6, ADGRG2, ALDH1A1, ANGPT2, ANGPTL1, ANGPTL7, ANXA11, ANXA4, APEX1, APLP1, CA13, CCDC80, CD164, CD2AP, CD79B, CDHR5, CLEC5A, CLSTN2, CTSO, DDC, DIABLO, ENO2, ENTPD5, FCRL1, GHRL, GLRX, GRAP2, ITGB7, KLK10, LILRA5, NADK, PILRB, QDPR, S100P, SEMA3F, SERPINB6, SERPINB8, SIGLEC7, SNAP23, TFF2, TINAGL1, TYMP

Column: 11357_2025_1565_MOESM1_ESM.pdf-8-Assay
Genes (42): ADGRE2, ARG1, BAG6, CANT1, CD1C, CDH2, CHRDL2, CLUL1, COMT, CRKL, CTSH, DAB2, DPP7, ENPP7, FAM3C, FBP1, FKBP4, GAL, HDGF, IGFBPL1, KYAT1, LRP11, MCFD2, MEP1B, METRNL, NECTIN2, NOMO1, NPDC1, NQO2, PAG1, PPP1R2, REG4, RTN4R, SDC4, SOST, SSC4D, SUMF2, TSHB, TXNDC5, TYRO3, USP8, VCAN

Column: 11357_2025_1565_MOESM1_ESM.pdf-9-OlinkID
Genes (15): ACP5, CD84, CPA1, CXCL5, IL17RA, IL20RA, IL36R, IL5, LGALS9, OSCAR, PLAT, SOD2, TNFRSF10A, TNFRSF11A, VEGFD

Column: 11357_2025_1565_MOESM1_ESM.pdf-9-Assay
Genes (7): CD8A, DNER, GP6, IFNG, RNASE3, ROR1, TNF

Column: 11357_2025_1565_MOESM1_ESM.pdf-11-Unnamed_1
Genes (5): CCL3, CDCP1, CXCL8, IL5, TGFB1
